Paper: PMC12809004
Source: Rummagene, which extracts columns of genes from supplementary tables. Genes are given as human symbols even where the study used another organism, and not in the table's order.

Column: PMIC-26--s001.docx-1-Abbreviation_in_Figure_1
Genes (11): ASPN, TNXB, FBLN5, LUM, TGFBI, MFAP4, MYH10, HSPB6, CLU, EFEMP1, AEBP1
